Paper: PMC12305603
Gene lists read by software from the paper's tables and supplementary files (Rummagene). Names were converted to human gene symbols, whatever the organism studied; row order is not kept.

Column: jcav16p3065s1.pdf-11-A
Genes (7): BRCA1, CCND1, CCNE1, ESR1, PIK3CA, RB1, TP53

Column: jcav16p3065s1.pdf-11-B
Genes (6): BRCA1, BRCA2, CCND1, CCNE1, ESR1, RB1

Column: jcav16p3065s1.pdf-12-TP53
Genes (5): BRCA1, BRCA2, CCND1, CCNE1, ESR1
